Source: Rummagene, which extracts columns of genes from supplementary tables. Genes are given as human symbols even where the study used another organism, and not in the table's order.

Genes (8): PARK7 FBXO7 LRRK2 PANK2 GBA1 ATP13A2 PINK1 PLA2G6
Column: fpsyt-01-00150.nxml--Gene
Caption: world: it is the most common degenerative movement disorder of old age, affecting over **1**  Genes linked to autosomal forms of Parkinsonismα-SynucleinParkinPINK1DJ1LRRK2ATP13A2PLA2G6FBXO7GBAPANK2Tau

Paper: PMC3059613
